Paper: PMC8760978
Source: Rummagene, which extracts columns of genes from supplementary tables. Genes are given as human symbols even where the study used another organism, and not in the table's order.

Column: ijgm-15-437.nxml--Genes
Caption: (Th17) cells, natural killer (NK) cells, CD8+ T cells, Tregs, and exhausted T cells (**Table 3**)  Correlation Analysis Between PDCD1/PDCD1LG2 and Gene Biomarkers of Immune Cells in LIHCPDCD1CorCD8+ T cellCD8BT cell (general)CD3ECD2B cellCD79AMonocyteCD115(CSF1R)TAMCD68IL10M1 MacrophageIRF5COX2(PTGS2)M2 MacrophageVSIG4MS4A4ANeutrophilsCD11b (ITGAM)CCR7Natural killer cellKIR2DL3KIR2DL4KIR3DL1KIR3DL2KIR3DL3KIR2DS4Dendritic cellHLA-DQB1HLA-DRAHLA-DPA1BDCA-1(CD1C)BDCA-4(NRP1)CD11c (ITGAX)Th1STAT4STAT1IFN-g (IFNG)TNF-A (TNF)Th2STAT6STAT5AIL13TfhIL21Th17IL17ATregCCR8STAT5BTGFb (TGFB1)T cell exhaustionCTLA4LAG3TIM-3 (HAVCR2)GZMB
Genes (9): IDO1, LAG3, HAVCR2, TIGIT, SIGLEC15, PDCD1LG2, PDCD1, CD274, CTLA4

Column: ijgm-15-437.nxml--Description
Genes (33): STIM1, CD79A, HLA-DRA, STAT6, VSIG4, CD3E, CD2, GZMB, IL10, CCR8, STAT5A, STAT5B, KIR3DL2, MS4A4A, CD68, CTLA4, KIR3DL1, IRF5, CCR7, STAT1, PDCD1, IL13, KIR2DS4, KIR2DL3, KIR3DL3, HLA-DQB1, LAG3, STAT4, IL21, KIR2DL4, CD8B, IL17A, HLA-DPA1
